Paper: PMC10321670
Source: Rummagene, which extracts columns of genes from supplementary tables. Genes are given as human symbols even where the study used another organism, and not in the table's order.

Column: DataSheet1.DOCX-1-GENES
Caption: Click here for additional data file
Genes (13): SHMT1, CKMT2, ACTB, CPT2, SLC7A10, PLIN1, GPT2, GAPDH, CITED1, PM20D1, UCP1, CIDEA, UCP2

Column: DataSheet1.DOCX-2-Symbol
Caption: Click here for additional data file
Genes (424): CKMT1B, COXFA4L2, BOC, AACS, RHPN1, ABCC2, SLITRK6, DPEP1, KCNA1, ANKEF1, AVPR1A, ICOSLG, GLUL, F5, C1QTNF3, TTPAL, POU3F3, EPHA2, HSPA6, SLC24A2, APOL3, CLDN7, KLF9, STC1, TIPE3, DAO, IGFBPL1, DIAPH2, TSC22D3, ACSM2A, PDE1B, SMARCD2, MAP2K6, LINGO1, DACT3, FUCA1, TTC9, EVA1A, APOD, MT1X, PLIN5, HOMER2, HS3ST2, P2RY12, NID1, ADH1B, PHLDA1, AQP3, RNASE4, PALMD, ACSL6, ITIH5, BBOX1, CD96, STAT4, TF, EPHB6, SEL1L3, SLC25A10, CX3CR1, ELANE, GUCY1A2, WASF3, MTHFD1L, KIRREL3, FAM107A, ZNF385B, INPP5J, MYOM1, SAA1, ANGPTL5, LRRN3, GLIS2, WARS1, TMEM150C, OMD, RTN4R, DHRS3, GLYAT, RGS3, MAP3K7CL, KRT80, RCAN1, PARD6A, ADAMTS18, AKAP19, TPST2, ADAM12, ABCA6, HNMT, SLC4A4, OLFM2, CHST2, KIAA0040, LRP4, RPS6KA1, DOK5, CIDEA, MYEOV, TACC1, CCDC148, PHKG1, PPP1R1A, PRAG1, INA, MRO, BMPR1B, TENT5B, LRP1B, ZHX3, TENT5C, PDE1C, HRH2, CHN2, INHBB, SCN4A, GPATCH11, ALS2CL, TMEM131L, NRCAM, RBM24, RTN1, CYP8B1, PRODH, PLXNA4, RSPO3, RAPGEF5, CPA4, TNS2, LMO2, ANPEP, GPC3, PTGS1, EGFLAM, NES, ADH1A, KIAA1549L, MEOX1, FMN1, CTSC, GPR158, EPB41L4B, CDH6, CST3, E2F7, ZNF280B, TWF2, IL1B, PCDH19, SMOC2, TUBA8, C6, FGF13, PLPP3, ITGA8, ACSM2B, CRISPLD2, ANG, TG, EYA2, FNIP2, SORCS2, ADARB1, LACC1, MGAT3, SLA, PER1, AZGP1, VAV3, SAMD12, FMO2, PPARG, CYP4B1, ARHGEF16, APLP1, ASPHD2, RFPL4B, TNFSF10, CDKN1C, PRRT4, BCAS4, TMEM200C, ZNF395, TGM1, CYS1, ZBED3, KCNMA1, TMEM64, DPT, SMYD2, NPTX1, FCN1, GPC1, CYP26A1, RNF122, MYCL, NEGR1, CYP4F22, KDR, GPX3, DLX3, IRS1, RIPOR3, KLHDC7B, FNDC1, ATP1A2, SCAMP5, ZNF438, GPR88, SLC4A11, MYO1B, NCS1, SLC22A3, NEXN, PCSK1, CSRNP3, CASZ1, TC2N, ANGPTL8, SMCO3, TRNP1, NXPH4, SHB, OLAH, NR3C2, FKBP5, TGFB3, KCNK15, GSDME, CLCN1, SLC22A12, ADRA1B, CPA2, ATP1A3, PLCH1, ICA1, GDF10, DUSP4, KRT79, NRG1, CORO6, GPR153, IL20RA, BMAL2, NKD2, PPM1H, ISM1, RTKN2, SDSL, SSH2, EPHB2, AOX1, PILRA, CNKSR2, ABCA3, HERC5, LMO3, AMACR, MAPK4, ADGRG1, TMT1A, ANGPTL1, ZNF365, TPRG1, TGM5, FGD4, CIART, SLC34A2, GRIA1, SYN2, WNT11, NREP, ATP8B1, MGP, HSD17B13, P2RY14, THBD, SERP2, CEMIP, MMP28, RASL11A, GAP43, NAV2, TMEM130, OASL, ACKR2, AGTR1, ADAMTS16, SCUBE1, CACNB2, KCNK12, HIF3A, CA3, RGMA, AP3B2, MEST, LAMA2, SLPI, EXTL1, GABRA5, CITED1, TCEAL4, TAGAP, SAMHD1, ASS1, EDN1, PLEKHA7, GTPBP2, PCK1, SYNE2, SAMD10, ABCG1, ARID5A, ABLIM3, TUFT1, KCNK5, HOXD1, E2F5, EVA1C, PKD2L1, ZP3, DNASE1L3, GALNT15, GREB1L, GGT5, MYL4, RGCC, NGFR, CH25H, SOX13, SORL1, RGS22, SLCO2A1, CLDN2, GPM6B, STK17B, HLX, CFD, CTHRC1, LEP, SAMD14, GAS6, RETREG1, RGS7BP, ECSCR, STK33, PTPN22, LAMP3, STX11, ADAMTS14, CD52, APCDD1, C1QTNF7, AFAP1L1, ALOX5AP, GNG2, SERPINA3, GDF7, RALGPS1, SLC2A13, SLC7A10, C2orf72, DRC11, ERRFI1, GSTA1, ZBTB16, CCN4, MAOA, RGL3, GPSM2, RASSF4, ANKRD34A, PPP1R14C, RXFP1, HCAR3, MYOM3, CPM, ALDOC, RAB39B, SPARCL1, PLPPR4, SELPLG, PLEKHH1, LAMC3, PIK3R1, HPD, TSHR, GK, REN, VIT, HAS3, SLC16A12, WNT5A, GXYLT2, DAB2, TMC2, CSDC2, TRARG1, CIMIP2B, STAC, DUSP8, RUBCNL, CRLF1, ALKAL2, TTYH1, ANOS1, PM20D1, MOCOS, CTXN1, PDGFRA, C7, TIMP4, TRPV6, TMPRSS5, ALDH16A1, KCTD14, TGFBR2, LRRC73, PDZD2, TMEM63C, IP6K3, JADE2, CUTC, IL17RE

Column: DataSheet1.DOCX-3-Symbol
Caption: Click here for additional data file
Genes (347): SALL4, SEL1L3, EPN2, DUSP8, MAP3K7CL, RASSF4, SCN4A, ALKAL2, EPB41L4B, BBOX1, ADAMTS14, CDKN1C, SH3D19, FNDC1, SLC2A13, TC2N, GPC1, LRRC15, PILRA, GABRA5, CORO6, RIPOR3, NEXN, CAMKK1, TG, FABP4, NPY5R, APOD, APOL3, ICA1, DHRS3, ANGPTL8, KCNA1, CLCN1, FMO2, GRIA1, LEP, TENT5B, BMPR1B, AOX1, FAM107A, RUBCNL, PKD2L1, GREB1L, IL13RA2, TGFBR2, PLEKHA7, MAP2K6, TENT5C, ZNF385B, SLCO2A1, SSH2, ARMC12, SYN2, RSPO3, CTHRC1, RGL3, CPA2, COBL, RBM24, AFAP1L1, KIAA1549L, AP3B2, DPYSL3, MT1X, MBNL2, GALNT15, TMEM132C, TNNT3, CTSC, ELANE, TMC2, TRNP1, ANGPTL1, SERPINA3, TMT1A, DIRAS1, PRODH, INHBB, ZNF365, CIDEA, OLAH, ASS1, APCDD1, RTKN2, ABCA6, ABCA3, FKBP5, INPP5J, NPR3, DNASE1L3, CKMT1B, FBLN5, LAMP3, ICOSLG, PID1, CST3, WNT5A, PER1, ARRDC2, CSRP2, OLFM2, GPX3, NOSTRIN, KLF13, ATP1A2, ADH1A, ACKR2, TRABD2B, ERRFI1, NABP1, FCN1, SMARCD2, SERPING1, HPD, HIF3A, ADAMTS18, RNF144B, ABCG1, PALD1, PHLDA1, PCK1, SLC4A11, CRISPLD2, INA, SYNE2, GPM6B, CCN4, LAMA2, GRK5, GAS6, SAMHD1, NPY1R, GXYLT2, C6, C3orf80, C1QTNF3, WASF3, TDRKH, PLXDC1, SAA1, VAT1L, PPP2R2C, SYP, E2F7, LRP1B, SLC16A12, HLX, TRPM8, TMEM119, SLC24A2, MYOM3, EPHB2, AKR1B1, IRS2, PM20D1, RASL11A, SLA, CLDN2, LAMC3, PLPP3, LRP4, HPSE, RGMA, PER3, SELPLG, NGFR, ABCC2, FUCA1, TMEM150C, CFD, GAP43, ZEB1, LAMA3, CTXN1, LTC4S, AVPR1A, DLX3, GK, OPRK1, ZHX3, NEBL, EPHB6, CUTC, PDE1B, PLCL1, ARC, ECSCR, MPP3, TRAF1, PLXNA4, ADRA1B, NEGR1, CYP4F12, NID1, EVA1A, KIRREL3, SLC7A10, CH25H, CYS1, KLF9, DPEP1, TLR4, SSC5D, STARD10, SPARCL1, PLAU, BMAL2, KCNK15, CIMIP2B, SLC22A3, PPP1R14C, CSRNP3, TSC22D3, CD52, RPS6KA1, TNS2, EDN1, LHCGR, CPM, TMEM64, THBD, TCEAL4, ANPEP, TUBB3, ZFP36, MMP28, EPB41, MYL4, TRPV6, TMPRSS5, KCNK12, ADAM12, ISM1, F5, CD96, PIK3R1, ADGRB2, PDGFRA, CAB39L, MEST, RNASE4, ADH1B, ZBTB16, GLYAT, ANGPTL5, ACSM3, PDE8B, HNMT, SMOC2, DNAJC6, SCAMP5, LIF, SMCO3, NRCAM, GGT5, RHPN1, TMEM158, CACNB2, TGM5, ANG, OMD, CIART, EVA1C, FRZB, TACC1, GUCY1B1, CKMT1A, VIT, FOXO1, IRS1, DSEL, PPP1R1A, SLC22A12, LMO3, STX11, LUM, BOC, POU3F3, CEMIP, PTGS1, TSHR, EYA2, NAV2, ASPHD2, ADGRG1, CALCOCO2, TIMP4, SH3GL3, FGD4, ZNF395, ALOX5AP, SLPI, SOX13, PLIN5, KIAA0040, RAB40A, MGP, EGFLAM, STC1, LRRN3, DPT, IP6K3, EPHA2, STK17B, HOMER2, MAOA, KRT79, RIMS4, RGCC, ADAMTS16, LGI2, TNFSF10, LMO2, ART4, FBLN2, ROBO2, IL1B, CCDC54, PPP4R4, RAPGEF5, MFAP5, JAK2, FAM151A, CPA4, CRLF1, RHOBTB3, CYP8B1, CITED1, AQP3, FOXO3, FER1L6, DOK5, SORL1, LACC1, PRG4, ADARB1, RFPL4B, GSN, PROSER2, GLUL, RXFP1, TMEM63C, TUBA8, NUDT14, C1QTNF7, CYP4B1

Column: DataSheet1.DOCX-4-Symbol
Caption: Click here for additional data file
Genes (186): SORL1, GPD1, PLAAT5, ALDH5A1, NOG, KRT34, GPAM, PDZD2, LGALS12, FNDC4, SLC25A1, ACHE, DTX1, PCCA, BMF, ZNF385A, ISYNA1, GAREM1, APOE, PLAAT3, MLYCD, SLC47A1, THEM6, ELOVL6, RETSAT, PDP2, PPM1L, SIM1, CARD9, PTPN3, ADIPOR2, ACSF2, DHTKD1, AGPAT2, VKORC1L1, CNTFR, CLYBL, PFKFB1, LETM1, PPARGC1B, ACACB, CA5B, PRKAR2B, ALDH1L1, DGAT1, ACSS2, LHCGR, TMEM132C, ABHD1, EPHX1, CKMT2, CLEC14A, ISOC1, ACLY, ME1, MOGAT1, CLUH, S100B, CES1, HAVCR2, RBM47, LPCAT3, HADH, PLEKHG1, SYT17, PLXNC1, MKNK2, CADPS, PLCD4, ADIPOQ, CLIC6, SCD, FCRLB, MAPK10, PALMD, PDE3B, ACY1, DMRT2, SLC25A10, CIDEC, C2CD2, CLMN, RALGAPA2, ERAP2, RET, PPP1R1A, STBD1, PXDNL, RRAGD, PC, APCDD1, ANO5, GPT2, PTGS2, FCHO1, KIF1A, C14orf180, AOC3, RASD1, ALDH3B2, EPB41, ACACA, ERV3-1, PEAR1, F11R, PKP2, AR, ETFDH, C1orf115, APBB1IP, SV2A, MAOB, MAPK8IP2, LRRC2, PPP1R1B, PIWIL2, SORBS1, NR1H3, TECR, ACSL1, CDH23, NDRG2, LDHD, SNX10, CLU, RAMP2, NNAT, ENPP3, C3, WDR31, MYH14, PCSK1N, KCNB1, PLIN1, ELOVL5, TM7SF2, CPEB1, SLC25A51, GYG2, MT-CO1, TSHZ2, REEP6, ACAA2, OLR1, CS, FAH, TMEM37, HOOK2, CDHR1, SCUBE3, NKD2, LIPE, PCDHGB7, DECR1, PNPLA2, CHCHD10, SIK2, ZNF608, FLT1, FCN1, SOBP, STON2, PCSK9, FGR, ARHGAP42, EPHX2, UCP2, ACAD10, MTARC2, ARHGAP32, CDK15, MVD, ACO2, C16orf89, DHRS9, PRKG2, SHMT1, TMT1A, GRK3, TBX1, SLC29A4, MT-CO3, PECR, CPT2, CITED1, USP51

Column: DataSheet1.DOCX-5-Symbol
Caption: Click here for additional data file
Genes (54): MET, GDNF, EMP1, ADRA2C, PRRX2, FANK1, FLT1, TGM1, CLEC14A, CPA4, STON2, ULK4, THSD4, SIM1, DIO2, STX6, GDF7, UCP2, PLXNC1, SCUBE3, EXOG, FHL1, TRPC6, ITGB3BP, XRRA1, TRNP1, BDNF, PNLIPRP3, CLIC6, ANKRD29, PEAR1, ERAP2, CDH8, ANGPT1, PGM1, BMF, CARD9, ISYNA1, DNAJC6, TSPAN8, TINAGL1, CNGA3, SEMA5B, ZNF385A, TXLNB, LGR5, SLC1A1, NOG, LOX, ALPK2, MYH3, PADI2, ENDOD1, MGARP

Column: DataSheet1.DOCX-6-Symbol
Caption: Click here for additional data file
Genes (312): MMD, DPYSL3, TENM4, CUTC, TMEM59L, GLYAT, CORO6, RASD1, IL20RA, HPD, MMP28, PLIN5, ADAM12, EPB41L4B, NKD2, TMC2, ADAMTS1, TSPAN15, PLIN4, ABCG1, DPT, TENT5C, INHBB, KRT79, CNIH3, PLEKHG6, SMARCD2, NR1D2, DNASE1L3, FCHO1, SLC22A3, BANK1, SHB, CCSAP, ANGPTL1, RIMS4, FYB1, CTXN1, FNIP2, KLHDC7A, CDH6, ADIPOQ, RGMA, TSHR, C14orf180, CA3, ELANE, TWF2, PDE1C, APOL6, TSC22D3, LRRC15, FHL1, SORL1, ABCA3, THY1, FMO2, CIDEA, LMO3, UCP1, PTGDS, LMO2, SERPINA3, CLCN1, SRCIN1, DTX4, RGS2, MYO1B, GTPBP2, PILRA, KCNA1, TRPM8, PCSK1, LHCGR, LIMS1, ABCC2, PTPN3, FLVCR2, STX11, MGAT4A, TRNP1, IRF8, GPR153, GSTA1, PPM1H, ARHGEF16, RGL3, CADM3, PM20D1, FABP4, PLPPR4, RUBCNL, SLC24A4, ANO5, IL1B, MOGAT1, GCOM1, PPP1R1A, BMAL2, CLDN2, ERRFI1, CKMT1B, CTHRC1, PHLDA1, DUSP1, TMEM132C, AACS, CACNB1, ADGRB2, DLX3, PTGS1, CD96, TRIM6, CKMT1A, PLCH1, CYS1, EPB41, GUCY1A2, CA5B, ANOS1, SCN9A, MLYCD, HIF3A, TMPRSS5, PDE1B, GPSM2, CYP8B1, TMT1A, FNDC1, ITIH5, CYP4F12, HCAR3, NUDT14, HSPA6, IP6K3, IGFBP2, CIART, SAMD10, SAMD14, L3MBTL4, SLC6A9, WNT5A, AK4, TET3, KLF9, PLPP2, MET, PER2, THBD, PER1, SH2D3C, PPIP5K1, PWWP2B, LPL, MAOA, ICA1, TENT5B, ATP1A2, CDH13, PGCKA1, KCNK5, GLUL, RGS3, CRISPLD2, FAM43A, TRHDE, GRAP, PRRX2, LBP, ABLIM3, SLC19A1, HMGN5, MAP3K7CL, FBXO27, SLC19A3, SLC22A12, CCN3, SEL1L3, GPC1, ATP8B1, C1QTNF7, FAM227A, SAA1, BBOX1, ANGPTL8, ALG9, COL27A1, HSD17B6, MAP2K6, RXRG, NEGR1, HRCT1, GXYLT2, MT1X, CPM, RGS7BP, TMEM130, GALNT15, EPHB2, AQP3, CDHR1, CASZ1, ADAMTS14, ECSCR, ZBTB16, GSN, FKBP5, TMEM200C, GLIS2, SCN4A, SCAMP5, CPA2, STC1, WARS1, SELPLG, SLC2A13, CPA4, MEST, KCNK15, CST3, GPC4, HPSE2, APLP1, MGAT3, RBM38, PCK1, ACKR2, PDZD2, EGFLAM, JAG2, ACKR1, RBM24, MYEF2, AKNA, SYN2, GK, ITGA4, GAS1, SEMA6D, PKD2L1, ZNF365, TF, FCN1, PER3, ATP1A3, LACC1, CSAD, FAM151A, GABRA5, GSG1, C1QTNF3, HLX, QRICH2, CRLF1, ACSL6, CKMT2, SLC67A2, NHS, LAMP3, RALGPS1, RASL11A, CITED1, HAS3, SMOC2, DOK5, STAT4, AVPR1A, FGF13, ASS1, ISM1, PALMD, EGR2, APCDD1, ITGA8, LRP1B, KIAA1549L, C6, CYP4B1, AP3B2, ALS2CL, MPP7, CHN2, SLC7A10, PIK3R2, SDC3, IFI30, PCDH19, NCS1, MGP, SYNGR2, ACAA2, TIMP4, TMEM131L, KCNK12, XPOT, ADAMTS18, NOCT, SLC16A12, HS3ST2, SPARCL1, MOCOS, ASPHD2, CD52, BHLHE41, COL8A2, DUSP4, KRT14, RTKN2, KIAA1549, ZNF395, RXFP1, BLTP3A

Column: DataSheet1.DOCX-7-Symbol
Caption: Click here for additional data file
Genes (178): RAPGEF5, RGCC, GGT5, THBD, IRS1, LMO3, GPX3, ADARB1, RNF122, FNDC1, ALDH16A1, GPM6B, POU3F3, GLUL, CPA4, KIAA0040, ITPR1, SIM1, ANG, PM20D1, SLC16A12, ZNF365, TGFBR2, RBM24, DOK5, PRAG1, STARD10, TGM5, TMEM150C, MAOA, TMC2, CFLAR, APOD, CSDC2, PPP1R14C, APOB, WASF3, TIMP4, TAGAP, GDF7, PRODH, TMT1A, F5, CD96, KLF9, SSC5D, RGMA, PRELP, GPC1, PTPN22, C1QTNF3, GUCY1A1, ALS2CL, CTXN1, JADE2, FKBP5, RSPO3, PLXNA4, HIF3A, LRRN3, PKD2L1, CIART, KCNMA1, CPM, DNAJC6, NID1, CYS1, APCDD1, MGP, LAMP3, TTPAL, CLCN4, SCARA5, NRCAM, CXCL12, FOXO1, WNT11, SSH2, PTK2B, COXFA4L2, MAOB, STAC, EPHB6, APBA2, TENT5B, CRISPLD2, CAT, LRP1B, ZBTB16, ADH1A, PER1, RNASE4, C6, SMCO3, COL4A6, CST3, RASL11A, NEGR1, SAA1, TNFAIP6, MAP3K7CL, BOC, HIPK2, COL5A3, RFX2, CYP4B1, FZD4, CILP, KRT16, SOX13, TENT5C, CHST2, GAP43, GRIA1, STC1, ERRFI1, MINDY2, ZNF395, LEP, AQP3, NKD2, TMPRSS5, ANGPTL8, SLC34A2, RASSF4, INHBB, KCNG1, SLITRK6, TLR4, MRO, PCK1, GUCY1B1, ADRA1B, SERPINA3, APLP1, TNS2, KCNA1, RTKN2, RCAN1, HLX, MYL4, RIPOR3, FOXO3, ADH1B, AZGP1, DPEP1, KCNK15, PILRA, KRT79, SMARCD2, FMO2, FUCA1, TSC22D3, GREB1L, LINGO1, EPB41L4B, ZNF438, CIMIP2B, DHRS3, SLC24A2, KIRREL3, MEST, FGD4, ALOX5AP, ABCC2, CD34, HS3ST2, CEMIP, VIT, GALNT12, MT1X, DSEL, AMACR, GALNT15, CFD, TACC1, CUTC, ANGPTL1

Column: DataSheet1.DOCX-8-Symbol
Caption: Click here for additional data file
Genes (279): CACNB2, ANPEP, TSPAN15, AACS, CDKN1C, SMARCD2, DOCK10, HILPDA, SMOC2, RAPGEF5, PPP1R1A, PALMD, AFF2, AVPR1A, PRRT4, SSH2, RGL3, LMO3, CTXN1, ATP1A2, PLXNA4, TRPM8, PREX1, TTC9, PPM1H, FAR2, ACOT2, PLIN4, HIF3A, OLFM2, TENM4, IL1B, LAMA3, NID1, PLXDC1, HRCT1, RASL11A, PIK3R2, CIART, WNT5A, APCDD1, ERRFI1, RXRG, FAM151A, CD52, ANGPTL1, ABCG1, GPC1, PKD2L1, FCN1, LHCGR, SAMHD1, TIMP4, SYNGR2, FCHO1, ADAMTS18, PDE8B, TRHDE, C1QTNF7, CYP8B1, GNG2, ADIPOQ, ANO5, SAA1, GLUL, SH2D3C, PTGS1, RSPO3, SLC22A3, PLEKHA7, RASD1, DPT, ABCC2, LPL, TRNP1, SLC22A12, GGT5, LRBA, LBP, ORAI2, TENT5C, DPYSL3, KIAA0040, GSN, TSHR, CPM, SLC19A3, SLCO2A1, ANGPTL4, MAP3K7CL, GLYAT, MEST, CKMT1B, FMO2, FBXO27, PRG4, RNASE4, TMEM200C, PDE1B, APLP1, TMEM131L, LACC1, SPARCL1, SLC25A10, MGAT3, HCAR3, DIRAS1, CKMT2, RIMS4, SLC16A12, CMYA5, SCAMP5, KRT14, SRCIN1, GUCY1A2, PTGER2, DUSP4, KRT79, IL4I1, ATP8B1, CA3, FABP4, CAMKK1, SSC5D, SAMD14, LRRC15, KIRREL3, SCN4A, FKBP5, CPA4, KIAA1549L, CRISPLD2, GK, TENT5B, GALNT15, ZBTB16, RGS2, RASSF4, SYNE2, MAP2K6, CD96, NUDT14, MOGAT1, F5, HPD, FYB1, KCNA1, ANGPTL8, STX11, PCSK1, MLYCD, GRAP, LMO2, RBM24, ITIH1, PPIP5K1, ABCA3, CITED1, CASZ1, FNDC1, STC1, MAOA, FLVCR2, NR3C2, MFGE8, MGP, BBOX1, PEX11A, SERPINA3, DUSP1, ICA1, KLF9, MACROD2, EGFLAM, SHB, GRK5, TMC2, PHLDA1, PM20D1, DHCR7, TAFA2, CORO6, ISM1, TTYH1, PRODH, RTKN2, PLIN5, MMP28, TNS2, TMEM59L, DOK5, RGMA, LAMA2, PIK3R1, PCDH19, PER1, NEGR1, GCOM1, CAB39L, ACKR2, C3orf80, AQP7, EPB41, LGI2, SLC19A1, NR1D2, DLX3, ASPHD2, RGS7BP, AP3B2, THBD, SORL1, ELANE, ACAA2, DHRS3, TMT1A, CUTC, CIDEA, EPB41L4B, CST3, ZNF395, HLX, CLDN2, EVA1C, DNASE1L3, ACSM3, TMEM132C, AOX1, NKD2, TDRKH, MKNK2, CADM3, TSC22D3, STK17B, PER3, ITGA4, ADGRB2, TGFBR2, COL8A2, LRP1B, TMEM64, MRAP, C6, CYP4F12, PCK1, PILRA, BOC, KCNK12, LAIR1, TC2N, TRARG1, ASS1, AQP3, TF, PTGDS, CYS1, SYN2, SLC2A13, PDZD2, NCS1, GPR153, GABRA5, SEL1L3, PLEKHG6, ZFP36, SV2A, C1QTNF3, MT1X, SOX13, ECSCR, CRLF1, INHBB, WASF3, FGR, ADAMTS14, TMPRSS5, GXYLT2, ADAM12, RUBCNL

Column: DataSheet1.DOCX-9-Symbol
Caption: Click here for additional data file
Genes (168): RSPO1, TLR4, CPM, IRS1, FAM13A, NGFR, ADH1A, ARMC2, SLC16A12, PDE3A, GDF7, APOB, CFD, PILRA, FOXN3, MYL4, GPM6B, ITPR1, SLA, INHBB, KCNK15, TGFBR2, CAB39L, ADGRG1, GGT5, SSC5D, CYP8B1, HLX, GREB1L, HECW1, KLF9, PLXNA4, LRP4, WNT5A, VIT, ZBTB16, GAP43, ART4, TMT1A, SH3D19, STC1, PDGFRA, PIK3R1, NEGR1, NEBL, RASSF4, STK17B, SETBP1, SOX13, MT1X, TIMP4, LEP, GALNT15, ANGPT1, DNAJC6, PRRG1, ERRFI1, MEST, RELL1, LAMA2, APCDD1, CXCL12, FOXO1, NEXN, RNF144B, C6, TACC1, MINDY2, PTK2B, TNS2, TSC22D3, FOXO3, LMO3, ITGA1, FMO2, ZHX3, NID1, CRISPLD2, RGCC, GUCY1A1, IRS2, SCARA5, SMARCD2, COL5A3, TP53I11, ALOX5AP, TENT5B, ZNF395, CDKN1C, ADARB1, PARD3B, DHRS3, PLEKHA2, STARD10, RNASE4, FGD4, CPA4, SERPING1, ARRDC2, GPX3, LRRN3, CIART, GUCY1B1, EPN2, RGMA, ANG, KIAA0040, FAT4, PCYOX1, BMPR1B, FBLN2, E2F7, TRNP1, NAV2, SELPLG, SIDT2, IGF2, DPEP1, SSH2, CD34, JAK2, FEZ2, OMD, PRODH, FNDC1, CYP4B1, PLCL1, HPS5, NFASC, PRELP, GRIA1, CST3, SMCO3, ANGPTL1, AFF1, DPT, GLUL, NRCAM, MGP, FKBP5, MAP3K7CL, C1QTNF3, MAOB, C3orf80, PLAU, TMEM119, CALCOCO2, WASF3, DSEL, PER1, HIF3A, EPHB6, NPR3, CRLF1, DOK5, RAPGEF5, COBLL1, ACKR2, MAOA, ADRA1B, RASL11A, SPART, OLAH, TCEAL4, LRP1B, TMC2, RAB40A, CUTC
